Paper: PMC5713243
Gene lists read by software from the paper's tables and supplementary files (Rummagene). Names were converted to human gene symbols, whatever the organism studied; row order is not kept.

Column: ijms-18-02273-s001.xls-Foglio1-ACTB
Caption: Click here for additional data file
Genes (84): LAMC3, SIX3, TUBA8, PQBP1, CEP152, COL4A1, EXOSC3, KIFBP, POMT2, POMGNT1, RTTN, TSEN2, GLI2, FLNA, STIL, RAB18, FKTN, FAT4, CEP135, CCND2, CASK, CDK5RAP2, WDR62, KATNB1, DCHS1, TSEN15, TUBB3, CRPPA, NFIX, TUBB2A, RAB3GAP2, SHH, TUBA1A, ASNS, OPHN1, OCLN, ADGRG1, TSC1, TUBB, TUBG1, LAMA2, RXYLT1, ARX, KIF5C, LAMB1, VLDLR, FOXC1, PAFAH1B1, FIG4, PAX6, RARS2, DCX, SCN1A, LARGE1, DYNC1H1, ARFGEF2, TSEN34, NHEJ1, EZH2, TUBB1, TGIF1, TUBB2B, MCPH1, VRK1, EMX2, TSEN54, AMPD2, KIF2A, POMT1, TSC2, GNAQ, NDE1, CUL4B, NSD1, DNAI1, ASPM, FKRP, ATRX, ACTG1, IER3IP1, RELN, SLC25A19, CPAP, RAB3GAP1
